Gene lists read by software from the paper's tables and supplementary files (Rummagene). Names were converted to human gene symbols, whatever the organism studied; row order is not kept.

Genes (83): ABL1, ACTB, ALDH1A1, ANXA4, APOA2, ASPH, ATP1A1, ATP5MG, C1QL1, CADPS, CCND2, CFL1, CHGA, CPE, CRMP1, CRYBA2, CTSC, DUSP1, DUSP9, DYNLL1, EEF1D, EEF2, EIF4G2, FLNA, FN1, FSTL1, GCG, GLS, HES1, HIF1A, HMGCS1, HMGN1, HOXA1, HSPA8, ID3, INS, INSM1, ISL1, KHSRP, LRATD1, MDK, MEIS2, NR3C1, NT5DC2, PTMS, PTPRF, RGS2, RHOBTB3, RNPEP, RPL10A, RPL13A, RPL23A, RPL31, RPL35, RPL35A, RPL41, RPL7, RPL9, RPLP1, RPS17, RPS18, RPS19, RPS23, RPS24, RPS28, RPS6KA3, RPS8, S100A10, SCAMP5, SCGN, SERPINA1, SLC22A17, SLC44A1, SMARCC1, SMARCD1, SPINT2, SST, TMSB4X, TPPP3, UBB, UBE2E3, YBX1, ZFP36L1
Column: 12859_2023_5355_MOESM10_ESM.xlsx-83_TDGs_for_human_pancreas-Table_S4_83_consensus_TDGs_for_s3-s6_human_developmental_pancreas_organoids_and_their_GO_enrichment_analysis; 12859_2023_5355_MOESM11_ESM.xlsx-vko_summary-Unnamed_1
Caption: and insulin gene enhancer protein ISL-1 (ISL1) [48] (Fig. 4c, d and Additional file **10**)  Additional file 10 Table S4. 83 consensus TDGs for s3–s6 human developmental pancreas organoids and their GO enrichment analysis

Genes (69): ACTG1, ACTN1, AEBP1, ALDOC, ANKRD1, ATP1B1, C11orf96, CCN2, CHCHD10, CKM, COL18A1, COL1A2, COL3A1, COX7C, COX8A, CPE, CRIP2, CXCL12, FBLIM1, FBN2, FITM1, FN1, FOS, FOSB, GAPDH, GJA1, HSPB3, ID3, IGFBP2, JAG1, LAPTM4B, LDB3, LGALS3, MFAP4, MGP, MGST3, MT-ATP6, MT-CO1, MT-ND1, MT-ND4, MYH10, MYH11, MYH6, NPPA, NPPB, OGN, P4HB, PAM, PCOLCE, PDLIM5, PLEKHA7, PLK2, PLOD1, POSTN, PPP1CB, PRSS35, RBP1, S100A6, SDHA, SFRP1, SLC25A4, SPARC, SULT1E1, TACC2, TECRL, TNNI1, UQCRH, VIM, XIRP1
Column: 12859_2023_5355_MOESM5_ESM.xlsx-70_SDGs_for_human_heart_9PCW-Table_S2_70_consensus_SDGs_for_PCW_9_human_heart_and_their_GO_enrichment_analysis
Caption: CBIC, MMV, AMV, OTLV, and AM structures for embryonic heart at postconceptional week (PCW) 4.**5**  Additional file 5 Table S2. 70 consensus SDGs for PCW 9 human heart and their GO enrichment analysis

Paper: PMC10268514
